Paper: PMC5495075
Gene lists read by software from the paper's tables and supplementary files (Rummagene). Names were converted to human gene symbols, whatever the organism studied; row order is not kept.

Column: supp_gr.211615.116_Supplemental_Table_S3.docx-0-Supplemental_Table_S3_Top_10_Genes_Known_to_be_Involved_in_Translocations_with_1_CCR_Ranked_by_Genic_CCR_Signal_Strength_HP10M_1
Caption: Supplemental Material
Genes (47): EIF5A MRPL50 ZNF577 SLC7A7 SCAMP4 WDR53 KLK2 ARL2 SEC22B LRRC37B SIRT7 YTHDF2 NASP AP1M2 CCKBR TSPO SPINT1 OXA1L SNF8 EPOR DSTYK ZNF394 CREB3L4 ARHGAP19 PLAUR TNFSF11 ORMDL3 TXNDC15 MAPK1 MIXL1 ACTR3C DNAJA2 TPR PARP1 CXCR4 CCND2 B3GALT1 PPCS RELA AMACR BHMT2 CDX2 NCKIPSD AGTRAP LEUTX SLC26A11 TNK1

Column: supp_gr.211615.116_Supplemental_Table_S2.docx-0-Supplemental_Table_S2_Genes_Containing_Strong_CCR_Signals_Genome_Wide_in_Union_Set_of_Amplified_p-Benzoquinone-Treated_Samples
Caption: Supplemental Material
Genes (51): KLHL22 ITGA9 RBFOX1 CORIN FABP6 GPC5 L3MBTL4 IL1RAPL2 SMG6 GLIS1 SH3BP5 ADAMTS12 PBX4 KMT2A PLXNA4 SAMD4A SLC39A8 TXLNB AFF3 THSD4 WSCD2 ANKRD11 LRP4 TCF7L1 AIFM3 GLT8D2 LRAT GALNT18 GBP2 CRTAC1 ZCCHC17 ZNF428 C4BPB CNTNAP2 GNB1L FRMPD2 ELMO1 TMEM72 SERP2 FAM13A LARGE1 ESRRB CYP4B1 KIF21B GABRB3 PCOLCE2 PRKCB TOX2 MAP3K12 UNC13A DLGAP4
